Paper: PMC4024337
Gene lists read by software from the paper's tables and supplementary files (Rummagene). Names were converted to human gene symbols, whatever the organism studied; row order is not kept.

Column: v1.xml-Table_1-Gene_Symbol
Genes (21): ACP2, ACP3, CCNB1, DLGAP1, EGR3, ENPP2, FBXW11, GABRG2, GDF15, H1-10, HMGCR, ITPKA, IVD, RAB8A, RNF2, SPINT1, TPX2, TRPS1, WASHC5, XDH, ZNF511
